Paper: PMC11911378
Source: Rummagene, which extracts columns of genes from supplementary tables. Genes are given as human symbols even where the study used another organism, and not in the table's order.

Column: DataSheet1.pdf-0-Human
Genes (16): ATG10, ATG12, ATG13, ATG14, ATG16L1, ATG2B, ATG3, ATG4A, ATG4D, ATG5, ATG7, ATG9A, BECN1, GABARAP, RB1CC1, ULK1

Column: DataSheet1.pdf-1-FATP
Genes (7): CTSB, EIF4E, FNDC5, LMNA, MAP3K7, SIRT1, SQSTM1

Column: DataSheet1.pdf-2-AKT1_AKT2_AKT3
Genes (10): BRAF, CHMP4B, ENDOG, HRAS, HTR4, INHBA, PPARGC1A, RICTOR, RPTOR, SLC5A2
